Paper: PMC11440715
Source: Rummagene, which extracts columns of genes from supplementary tables. Genes are given as human symbols even where the study used another organism, and not in the table's order.

Column: fped-12-1423958.nxml-Table_2-Gene_Name
Genes (12): TYROBP CD74 MS4A6A RGS2 S100A9 CTSS S100A8 IFITM3 CD14 IFITM2 FCER1G SRGN

Column: Table1.xlsx-Sheet1-gene_name_human; Table1.xlsx-Sheet1-gene_symbol_human
Genes (64): MS4A6A FAM111A TCAP SFRP4 CYTIP CD74 FABP3 DES MFSD1 ACO2 ALDOA COL16A1 SMC4 CRYAB PLPP3 LAPTM5 FYB1 PLXDC2 SYNM CKM ITGA4 STAT1 OGDH ATP6V1B2 IKZF1 FCGR2A ALDH6A1 EMB ADCY5 CFL2 ACAT1 MAP3K20 ATP2A2 CLEC7A COTL1 PRKCB CSPG4 LARGE1 LTBP2 MS4A7 TNFAIP8 COL8A1 PHACTR1 PTPRC ARHGDIB CD53 TACC2 LPIN1 PFKM THSD4 CKMT2 CS CYBB RNF149 SLC25A4 SRGN HSPB7 DLAT LPL CTSS PLIN4 RAB31 CDH11 LCP1

Column: Table2.xlsx-Sheet1-gene_name_human; Table2.xlsx-Sheet1-gene_symbol_human
Genes (82): MGST1 EMP2 COX7C PELI1 NDUFS1 ATP5F1C TTC14 SDC4 SCD RNF150 ANKRD44 NFIC UQCRH MDH1 RSRP1 PRDX6 PKD1 IDH2 SORL1 HSPA9 EEF2 SH3BGRL PRKACB FNBP1 PTPRS MTUS1 SMOC2 MTCH1 WIPF1 ATP5F1A FGL2 RPS5 CCN2 RESF1 BGN STK17B EIF4G1 RPL13 GHITM PFKP SDHA SARAF STX7 HERPUD1 YBX3 MEIS2 COL14A1 TGM2 EEF1D XPR1 HADHA RGS2 LDLR RPLP2 EPAS1 ECE1 RPS2 SULF1 VDAC2 DPYSL3 MAF NUDT4 RPL8 KIF1C MAST4 BSG FASN PSMD2 ATP5F1B RPLP1 MEIS1 ATP1A1 PYGB CDKN1A SNX18 MYO1C MYO18A MFN2 CLMP MFAP5 GNA13 TPP1

Column: Table3.xlsx-Sheet1-gene_name_human
Genes (256): ASPH CAVIN2 CHL1 RAP1B CYP1B1 LYN B4GALT1 DAB2 CD93 CDH13 TWSG1 SUSD6 HSPB1 ELK3 C1R FMO2 KANK2 CNN1 VCAM1 STAT3 CHD6 FTL RPS9 HIF1A CHPT1 TRPS1 PTBP3 IL1R1 PRKAB2 NET1 TTC28 HSPA1A MYH11 PLIN1 DCLK1 PLOD2 IFITM3 SCARA5 IRAG1 MAP1B TNFRSF1B LAMB2 FABP4 TINAGL1 LGI2 TPM2 UGCG UQCRC2 PRKAR2B ROCK1 LIMCH1 SPARCL1 PXN LRRFIP1 SGPL1 DKK3 SNED1 NPNT MSRB3 PDGFRB COXFA4 XIRP2 TPM1 CCND1 PHC2 F3 CTSC KANK1 SOCS3 RPSA CLU RFTN1 SKAP2 PPP1R12A ZFP36 GSN NPC2 ACTC1 LAMA4 ITGA9 AKAP12 FRY GUCY1A1 SORBS2 IGFBP5 KLF9 ARPC5 TRDN NREP MYH10 CPED1 FERMT2 NDUFA10 SAMD4A RCAN2 PAM DMD GLIPR1 SYNPO2 LGALS3BP CYRIB SEMA3C JUNB CAV2 ENAH CEBPB LYVE1 LIMA1 TPM3 MMP14 CXCL12 SLC7A2 AOC3 DNAJB4 MYO5A ITPR1 MAP1A ACTA1 GOLIM4 FBLIM1 MPEG1 CD36 DSTN ACTN1 RORA CALD1 HTRA1 LAPTM4B GPRASP1 MAN2A1 IFNGR1 LOX GNAS LDB3 MAFB MMP2 PDE4B IL33 EMP1 RGS5 RUNX1 ACTN4 ZBTB20 NDRG2 SFRP1 PTPN1 CDH5 PLS3 TPM4 B2M PDGFD SORT1 GPM6B ADAMTS1 TMEM47 KIF13A CDC42EP3 IL4R DAG1 FOSL2 PKP4 MCAM CAT MAP4K4 UTRN PMP22 TNFAIP2 PPP1CB TIMP1 SPP1 APLP2 PARM1 RBPMS FAM13A BAZ1A BHLHE40 VCL TNS1 ACTA2 ALCAM THBS2 SMTN LITAF LTBP4 PPP1R12B NDUFA5 CD44 LGMN CAV1 MB C11orf96 MDFIC ID2 PDE4DIP INMT TOP2A NFKBIA FYCO1 SLMAP HSPA1B HYCC2 SVIL ADIPOQ LIPA FBXO32 THBS1 NFKBIZ NRAS PTPRE NCAM1 LTBP1 VMP1 YWHAH COL4A4 LGALS3 JAK2 C1S NEXN ACSL1 PKIA CSRP1 PPP2R5A MYL6 DUSP6 COL18A1 FILIP1L PJA2 OSMR AGL SAMHD1 HSPH1 FLNA MYLK FZD4 DST DTNA C3 ARHGEF17 LPP CEBPD IGFBP4 RASSF3 TTN CPE LUM TMTC1 FBLN2 IL6ST TAGLN SNX5 GAS1 MYOM1 CD59 LAMB1 PDLIM3 VLDLR

Column: Table3.xlsx-Sheet1-gene_symbol_human
Genes (260): UQCRC2 PRKAB2 LRRFIP1 MYL6 IL33 LPP FBLIM1 ADIPOQ PXN UTRN SLC7A2 EMP1 CHL1 TRPS1 IGFBP5 CYP1B1 JAK2 NRAS SOCS3 DCLK1 ADAMTS1 MAP1B FZD4 LYVE1 IL4R TTC28 KIF13A CPE ITGA9 NDRG2 CD59 ZFP36 RFTN1 PTPN1 CD93 LITAF LIPA GPRASP1 CDC42EP3 PDGFD FABP4 IL1R1 TRDN AOC3 LYN CTSC THBS1 IFITM3 PLS3 NET1 ZBTB20 RBPMS GAS1 NPC2 B2M SAMD4A PDGFRB PDE4DIP IL6ST IGFBP4 BAZ1A PPP1R12B ACTN4 LGALS3 FRY SUSD6 HTRA1 NEXN VLDLR TNS1 FLNA PAM ACTA1 FOSL2 NCAM1 ACTA2 LIMA1 PLIN1 PMP22 DMD HIF1A RORA ASPH NPNT THBS2 RPS9 MCAM MSRB3 SEMA3C RGS5 FBLN2 GNAS C1S GOLIM4 COL18A1 SMTN DTNA INMT OSMR LIMCH1 CAVIN2 CCND1 SCARA5 TPM1 UGCG RASSF3 MB MT-CO1 MT-ND2 F3 SPARCL1 SORBS2 ALCAM ACTN1 MYH11 ARHGEF17 NFKBIZ TMTC1 DAG1 HSPA1B COXFA4 DSTN VCAM1 SPP1 GPM6B TAGLN LUM TINAGL1 PJA2 MMP2 FAM13A CNN1 MT-CYB CAT DUSP6 TNFAIP2 IRAG1 CXCL12 RAP1B B4GALT1 FTL HSPA1A CHD6 LTBP4 TOP2A CHPT1 SAMHD1 HSPH1 CD36 TNFRSF1B TWSG1 FILIP1L ROCK1 MPEG1 ITPR1 FMO2 XIRP2 CD44 PTPRE IFNGR1 LAMA4 SFRP1 DAB2 CEBPD MAFB LAMB1 CEBPB LOX LGI2 NDUFA10 TPM4 PPP1R12A CPED1 LTBP1 PKP4 PKIA CSRP1 LAMB2 JUNB ACTC1 MYLK ACSL1 DST AGL TMEM47 SLMAP ELK3 PPP2R5A SGPL1 PDE4B PRKAR2B C11orf96 NREP FBXO32 MMP14 CALD1 TPM3 CAV1 LGALS3BP GUCY1A1 PDLIM3 C1R LDB3 COL4A4 ARPC5 APLP2 SNX5 PTBP3 DNAJB4 PARM1 TPM2 MDFIC KANK2 VCL SKAP2 RPSA GSN DKK3 CYRIB SYNPO2 CDH5 SNED1 RUNX1 PLOD2 NFKBIA FYCO1 BHLHE40 KLF9 RCAN2 HYCC2 PHC2 AKAP12 LAPTM4B MYH10 MT-ND5 MYO5A CAV2 PPP1CB CLU SVIL FERMT2 STAT3 ENAH VMP1 KANK1 HSPB1 MYOM1 NDUFA5 GLIPR1 YWHAH ID2 MAN2A1 MAP1A MAP4K4 CDH13 LGMN TTN SORT1 TIMP1 C3
